Gene lists read by software from the paper's tables and supplementary files (Rummagene). Names were converted to human gene symbols, whatever the organism studied; row order is not kept.

Genes (945): GTF2E2, ING3, RPS7, PRPF31, COPS3, SF3B1, PSMD3, INTS3, PRPF8, MT-CO2, TUBB, RNPS1, CDC5L, SDHA, SUB1, EED, PPIH, G3BP1, OAT, PYCR1, GNL3L, RSL1D1, AIMP2, HUWE1, ANP32A, SNRPD2, WDR70, RAE1, PPIL4, ALYREF, NUP155, VDAC2, EIF2B3, BANP, HNRNPK, HNRNPF, TARDBP, PURB, DDB1, RUVBL2, SF3B5, RPP30, REPIN1, TMA16, CIRBP, CCDC86, RPL8, IDH3A, SRSF5, RDX, DKC1, RPS6, CNBP, ACADVL, ATP2B1, MRPL53, SNRPB2, MYL6, TPD52L2, GTF2F2, LRPPRC, RSL24D1, LONP1, NUP50, POLRMT, TUBGCP4, SUPV3L1, CCT8, HSD17B4, MRPS35, ELL2, SHMT2, YTHDF2, PUS1, RBM39, PPP1CB, DLG3, ZC3HAV1, G3BP2, PRDX3, NRDC, HNRNPA3, HNRNPUL1, HNRNPLL, PSMC4, PRKDC, SNRPF, NDUFS3, MRPL54, RPL27, UTP3, KPNA4, NUP153, NFIA, RAB1A, EMG1, DHX16, WDR55, MSN, MRPL40, VDAC3, PRMT1, DDX49, HDLBP, PUM3, MCAT, ZCCHC17, FAM120A, LMNB2, DPY30, SMC3, WDR25, RCN1, RPL9, ILF3, SERBP1, CPNE8, PHF6, MRPS9, RTN4, PARP1, RSBN1L, ERCC5, RAB14, PURA, WDR18, MRPS22, BOP1, HSPE1, LENG8, NIPSNAP1, RAB7A, ZC3H14, PHB2, NOP9, ILF2, DDX21, MIER1, ZFC3H1, TRAP1, HNRNPU, SLC7A2, H1-10, TPR, TUBB6, CNP, MCM5, FLNA, PWP1, RPL32, SF3A3, HNRNPA2B1, PSMA3, PSMD5, ABCF1, ZCCHC9, LUC7L, CCT2, RB1CC1, ZNF346, KIN, KDM1A, HNRNPD, MSH2, SRSF9, MRPL22, NUP133, XPO1, CMAS, IFI16, NUP43, DLST, RNMT, UBE2I, RCC2, DARS1, FUBP1, EEF1A2, EWSR1, RPL3, NOL12, DDX6, KLHDC4, ZC3H15, GLUD1, ERI1, COPS8, KTN1, TRMT61B, ACAA2, DIMT1, PDIA4, RTRAF, NARS2, S100A16, IK, NACA, YTHDF1, SFPQ, NRF1, ZFR, DARS2, HAGH, ELP3, ATP5F1A, DLAT, RBM34, HNRNPC, HTATIP2, L2HGDH, DCAF13, RBBP4, FGG, TSLIG3A, RPL12, MTREX, DDX5, YBX3, RARS1, PTGES2, RBMX, KPNA3, USP7, STOM, TRMT1L, CLNS1A, CCT4, PLA2G4A, CLU, MRPL48, ALDH9A1, RSRC2, ZNF326, COPS6, SLC16A3, EEF1B2, ATL3, RPS11, PPIF, HARS2, NUP85, TUBB4B, ASPH, KHDRBS1, PSMD4, NGRN, HNRNPR, NPM3, RACK1, NOLC1, PPP1R10, MRPS28, GTF2I, PTRH1, BCKDHB, RIF1, NONO, RAB10, SLC7A5, VDAC1, RCC1, TUBA4A, ITGB1, PSMB6, EFTUD2, NUDT21, DDX23, SAR1A, PNN, SEC22B, RBM33, SRP14, SSBP1, NOP10, CHD8, LARP7, MED9, DHX9, EAF1, NMT1, DBT, SAR1B, DHX15, PQBP1, MRPS18B, MRPS27, SNRPA1, RPL30, PRDX4, IWS1, RPS2, GNL3, EEF1G, DDX31, PCID2, HDGF, ASF1A, CEBPB, BRD3, KIFC1, NSUN5, KARS1, FARS2, ALDH18A1, RPL4, HDGFL2, EIF2B5, TCP1, WDR82, GPATCH8, AK4, SP1, TSR1, MRPS23, DDX55, DDX47, SLC3A2, RPLP2, MCM7, TKFC, YWHAZ, CPS1, RPL23A, SMARCA5, UPF3B, HNRNPL, YTHDF3, GTF2B, FLNB, NAT10, XRN2, PPIB, SART3, GTF2E1, COLGALT1, RPL6, P4HB, SF3A1, SON, MTHFSD, PLOD2, NOP56, CBX4, UBA1, SNRNP200, SF3B2, ZC3H11A, ATP2A2, POLDIP3, GPALPP1, SYNCRIP, HDAC1, STRBP, MRPL11, TRIM28, RPS29, FNBP4, DAXX, XRCC6, TFAP4, NUP37, RPS13, MSI2, SAFB2, SUPT5H, CDC40, CAND1, NUP107, RUVBL1, P4HA2, ARHGEF2, RDH13, KRR1, ANP32B, LANCL1, AKAP8, HSPB1, RSBN1, MTIF3, MTPAP, ACOT9, RBMS2, PSMA5, HEXIM1, TRMT112, TCERG1, HNRNPM, GPATCH4, ADARB1, VPS39, SAFB, PCF11, ZNHIT6, POLR1G, MRPL15, PABPC1, SLIRP, MRPL37, RPS20, TMPO, POLR2A, RPL24, TXNL4B, ETFB, HNRNPAB, SF3A2, ECT2, PSMD7, UQCRC1, RBM14, SERPINH1, GOLGB1, MRPS34, RPS17, ELOB, EEFSEC, PELP1, C1orf35, BRD4, RPL19, ATP1A1, RBBP6, LUC7L2, BAG2, SRSF3, PPIG, SRRT, TFCP2, MEPCE, SRSF7, IARS1, KLF4, ELAVL1, RTCA, IMPDH2, HSPA5, DHRS2, NPTN, DNMT1, NOP16, BSG, MPG, PRPF19, PUM1, PTCD1, ELOA, UBAP2L, SKIC8, PRRC2C, PHB1, RPS9, CWC22, TSLIG3B, METTL17, SNRPA, EIF2AK2, RPN1, SLTM, PSMD2, EPRS1, BUD23, ME2, TOP1, NOC4L, PTBP1, RPL7A, MPHOSPH10, LMNA, RPL10A, KPNB1, POLR2B, RPP40, SART1, ARL6IP4, TSLIG2, PDHB, CAPNS1, PARS2, SMC2, ERAL1, BUB3, SUPT6H, SRRM2, EPB41, P4HA1, ADAR, SLC25A5, DNAJA3, ZNF385A, HTATSF1, UBE2H, ERH, PUF60, ELL, PES1, DCAF11, MFAP1, PLRG1, EML4, HNRNPH3, AQR, DCAF1, MGME1, TMED2, HNRNPUL2, ATP5F1B, MCM3, TFRC, PSAP, PHF3, MTA2, CENPT, VAPA, HADHA, HNRNPH1, GSTM3, YTHDC2, POLG, ABT1, NIPSNAP2, SMC4, PSMC1, RSRC1, HSPA9, C11orf98, DDX17, AAR2, NSUN4, TUFM, ELP2, POLR2D, PDCD6, PAF1, RPL22, CNPY2, COPB1, ZNF672, INO80E, SNX9, MSH6, SF3B3, OLA1, NKAP, MNAT1, MYCBP, PYCR2, CDC73, LSM2, RPS19, WDR5, COQ8A, PSMA1, PRPF6, HNRNPDL, NOP58, ZRANB2, RPS5, CSNK1A1, SCAF1, GRWD1, DDX39A, COL5A1, HIRIP3, RBBP7, MCM6, PACSIN3, HDAC2, GRSF1, SRSF11, DDB2, PML, RANBP2, TRIM56, SNRPD1, NUP160, RAN, HNRNPH2, HSP90B1, HSP90AB1, RTN3, PSPC1, ARHGEF28, BTF3L4, C1QBP, SEH1L, NXF1, DDX24, CCT3, POLR1A, METAP1, DDX39B, DAP3, FBL, UTP25, NFS1, ARL1, CREB1, ENY2, MSH3, PLCD1, CALR, SCAF11, PSMB4, RTF1, CSTF2, TAF15, TYSND1, MLLT1, CSNK2A2, SNW1, PSMC5, SSR4, TNPO1, FXR1, SSB, CPSF7, EEIG2, ESF1, STAU2, EZH2, SPTAN1, NPM1, MRM3, MRPS7, AHNAK, PPIA, HSP90AA1, PSME3, GPKOW, UGGT1, CELF1, BMP2, SIRT1, RPS3, HCFC1, MRM1, AK2, SAMD1, CSNK2B, AP2B1, TRMT10C, USP39, BCLAF1, SRP68, POP7, PRORP, PABPN1, CCAR1, CD44, IMP3, GSTK1, NELFB, CWC27, U2SURP, PLOD1, WDR74, MRPL19, TCOF1, CHTOP, RPL5, NUSAP1, PDIA3, POLR2G, EIF2A, GLRX3, HADHB, JUNB, DDX41, SNRPD3, EXOSC1, AP3S1, FUS, NSUN2, TFB1M, GNB1, AP3D1, LSM3, ANP32E, EIF2B2, EIF2S1, LDHD, DDX18, ERCC3, GRN, SNRNP40, CDKN2AIP, POP4, PSMD11, RPS3A, ZNF207, HSD17B10, EIF3E, STRAP, SMC1A, MRPL46, RPL23, XRCC5, ARRDC1, AP3M1, RPSA, NUFIP2, BTF3, DRG1, CCT7, GPRC5A, RPL13, COIL, NUCLEOLIN, SPTBN1, MRPS2, SMNDC1, AP3S2, RPLP1, CPT2, CBR1, FANCD2, RPS15A, POLR2C, THRAP3, POLR2E, PSMC3, NUP93, S100A4, PCYOX1, GTPBP1, MAD1L1, SNRPE, CTNNBL1, PRPF38A, PDIA6, TRIM25, LSM14A, CCT5, CPSF6, BCAS2, PFKP, MTERF2, RPL35, RCN2, SRPK1, WBP11, KHSRP, SLC2A1, NCOA5, CSE1L, PA2G4, JMJD6, FRG1, ERCC6, RPL14, TBL3, RBM42, API5, RPS25, CDK9, COPG1, EIF2S2, DDX54, PRPF3, CCNT1, FYTTD1, RAD21, SNRPC, TRMT2B, GAPDH, VIM, MRPL1, SIN3A, RBM4, BMS1, RTCB, NELFE, BRD7, GNAI3, SURF4, RAB5C, RBM4B, CTR9, SMU1, RPL37A, CMSS1, ZNF787, PPM1G, PHGDH, CYC1, NCBP1, PPP4C, GTF2F1, MYOF, CCT6A, RPL11, RAVER1, MBP, MRPS30, NIFK, CLPB, IQGAP1, HNRNPA0, METTL16, HLTF, MCM2, CDC42, SRFBP1, TRMT2A, ELOC, BCKDHA, PRKCSH, DDX46, NRDE2, CA9, ZBTB21, RPS16, TFB2M, AP3B1, RPP25, TUBA1C, RANGAP1, ANKZF1, MAP7, RPS24, TIAL1, SNRNP70, SLPI, NSRP1, PLOD3, MACROH2A1, HYOU1, HSPD1, MATR3, TRA2B, RFC3, TPX2, ZBTB35, DNAJC3, DDX50, DCTPP1, GADD45GIP1, CSDE1, IGF2BP3, GTPBP10, RBM27, ATP1B3, PRPF4, DDX3X, MRPL49, FLOT1, HSPH1, SRSF1, PDS5B, ESYT1, MRPL4, THAP12, PPP1R12A, PSMD1, WARS2, TOE1, FTSJ3, RRP9, TAF2, GANAB, RBM15, RBM47, NUP98, VAT1, TP53BP1, ZC3H8, E4F1, ERP29, VCP, H4C1, CLTC, PTGES3, FUBP3, SRSF2, METTL26, EIF5B, BCAP31, DBR1, TUBB3, DDX1, ARID4B, RPA1, GALNT2, PCBP1, CCAR2, LSM14B, FKBP4, HLA-A, TPP1, ELP1, RPS8, RPUSD3, AGO2, RPL38, PSMA6, U2AF2, MRPL12, YBX1, CCDC59, HSPA8, EXOSC10, ACACA, SREK1, TSFM, AFF4, DEK, PKP3, MRPS31, DHX36, NCBP3, MCM4, KIF2A, ETFA, KRT18, GRPEL1, PACRG, DAZAP1, POLR1C, EIF3D, MRPL9, SRRM1, KPNA2, EEF2, CAPRIN1, ACIN1, SRP72, PLK1, RPA2, IGF2BP1, PSMB2, EIF4A3, LUC7L3, HSPA4, BRD2, TIMM44, IMP4, PTCD3, STAG2, PICALM, RCOR1, S100A10, CANX, ALKBH5, LMNB1, SRP9
Column: pgen.1011462.s024.xlsx-S1_Table-Unnamed_3

Genes (166): CSNK2A1, EIF4A3, PSAP, ERP29, EZH2, MTIF3, CD44, ENY2, CA9, ELL, AP3S2, ERCC5, TPD52L2, HADHA, RTF1, SUPT5H, GTF2F1, ATL3, CDK11A, UTP25, ARID4B, CWC22, HIRIP3, TCOF1, BRD2, PPM1G, ACIN1, GPATCH8, WDR55, SNRNP200, PRORP, CLNS1A, RPL38, H2AZ2, AP3S1, GNB1, BOP1, ATP2B1, BTF3, PSMA3, COIL, KBTBD6, CAND1, PSMA1, NOLC1, SLC3A2, SLC7A2, HDGF, RPL5, EIF1AX, NSUN4, PACSIN3, EAF1, HDAC2, PQBP1, GTF2E2, PTGES3, MTERF2, GNAI3, AAR2, BTF3L4, GPRC5A, SLC2A3, SUB1, PRPF8, CWC27, PELP1, TKFC, CALM1, BRD3, C11orf58, PPIF, EIF5B, NOP58, STOM, RNPS1, BSG, ARL6IP4, CSNK2B, RCC2, HNRNPLL, TUBG1, ATP1B3, SLC2A1, DHRS2, PPIG, C1QBP, KDM1A, ESYT1, AP3M1, EIF3C, IWS1, PPIA, NACA, CENPT, GPALPP1, SET, DCAF1, EIF3E, HDGFL2, RANGAP1, AHCYL1, EFTUD2, ANP32B, PML, SHMT2, NCBP3, MIER1, RANBP2, DDX46, ZRANB2, PPP1R12A, SRRM2, AP3B1, PNN, WBP11, MLLT1, JMJD6, ANP32A, PLA2G4A, ATP1A1, EIF3D, NPM3, SEC22B, DDX41, HSPE1, SIRT1, AFF4, TMPO, NUCLEOLIN, GTF2F2, RING1, DEK, RCOR1, CHD8, CLU, AP3D1, EIF2B3, RTN3, SF3A3, GTF2E1, PPIB, WARS2, COPS6, TIMM44, WDR70, KPNA4, BRD4, EEIG2, EIF2B5, CSNK2A2, NRDC, ANP32E, ELL2, KPNA3, NPM1, PTCD3, PCYOX1, DHX15, HTATSF1, REPIN1, PSMB4, FLOT1, UBE2H, SUPT6H, MED9
Column: pgen.1011462.s040.xlsx-S17_Table-Unnamed_6

Genes (180): MTIF3, STOM, CDK11A, ATP1B3, TIMM44, HLA-C, JMJD6, CD44, PNN, AP3B1, ATL3, RTN3, HLA-A, NRDC, GTF2F2, HLA-B, PPP1R12A, SUPT5H, NPM3, DEK, UTP25, ANP32A, ATP1A1, PPIB, SLC2A3, KPNA3, NACA, CSNK2A2, GPATCH8, PPIA, REPIN1, BRD3, EEIG2, HDGF, PML, SUPT6H, EIF3E, IWS1, BOP1, H2AZ1, CDK11B, CWC22, EZH2, BRD2, RANGAP1, ANP32E, BRD4, PLA2G4A, SIRT1, SLC2A14, ATP2B1, ARID4B, EIF3D, SEC22B, PPM1G, UBE2H, PRPF8, HTATSF1, CENPT, ANP32B, CHD8, GNB1, GTF2E1, PPIG, TUBG2, COPS6, PQBP1, DHRS2, DCAF1, RNPS1, MLLT1, HNRNPLL, EAF1, PPIF, RTF1, WDR55, BSG, RNF2, WARS2, TPD52L2, CLU, HDAC2, CSNK2A1, ELL2, EIF1AY, CALM1, SNRNP200, NUCLEOLIN, C1QBP, RCC2, ARL6IP4, KBTBD7, NPM1, BTF3, EIF3CL, MIER1, NSUN4, SRRM2, SET, RANBP2, COIL, PELP1, AFF4, ZRANB2, KDM1A, AHCYL1, EFTUD2, WBP11, GPRC5A, DDX41, H2AZ2, AP3M1, ESYT1, PTGES3, AAR2, TCOF1, GPALPP1, EIF1AX, TKFC, AP3S2, SLC7A2, SETSIP, EIF4A3, SLC3A2, GTF2E2, MTERF2, SHMT2, SLC2A1, GNAI3, HDGFL2, PSMA1, EIF5B, NOP58, ACIN1, RPL5, BTF3L4, ENY2, DDX46, KBTBD6, CLNS1A, ERCC5, AP3S1, HADHA, EIF3C, C11orf58, AP3D1, DHX15, HIRIP3, RING1, EIF2B5, TUBG1, RPL38, NCBP3, HSPE1, EIF2B3, RCOR1, CAND1, PSMB4, WDR70, PRORP, SUB1, PSMA3, PACSIN3, CSNK2B, NOLC1, ELL, CSNK2A3, CWC27, SF3A3, PTCD3, GTF2F1, ERP29, PCYOX1, TMPO, MED9, CA9, AHCYL2, KPNA4, FLOT1, PSAP
Column: pgen.1011462.s042.xlsx-S19_Table-Unnamed_8

Paper: PMC11668513
